Paper: PMC10973455
Gene lists read by software from the paper's tables and supplementary files (Rummagene). Names were converted to human gene symbols, whatever the organism studied; row order is not kept.

Column: 41467_2024_46974_MOESM4_ESM.xlsx-Table_S1-Unnamed_4
Genes (98): A1BG, A2M, A4GALT, ABCD2, ACAA1, ACO1, ACOT1, ACTG1, ALDH2, ALDH6A1, ALDOA, ANXA11, ANXA2, ANXA4, ANXA5, ANXA6, APOA1, APOE, APOH, ATP5PO, CAND1, CAP1, CAPG, CBR1, CCT2, CD177, CFH, CFL1, CLU, CNDP2, DDOST, DSTN, DYM, EEF1A1, EEF1G, EHD4, ELANE, EPO, ERMP1, ERVMER34-1, ETFB, FASN, FBN1, GANAB, GLUD1, GOT1, GOT2, GSTP1, H1-2, HADHB, HBB, HSPA4, HSPA5, HSPA8, HSPA9, HSPB1, HSPD1, IQGAP1, ITGB2, ITIH1, KNG1, LMNA, LTA4H, ME1, MPO, MRS2, MYH9, MYOF, NDRG2, PCBP1, PDIA4, PGK1, PLCD1, PLEC, POR, PPIA, PRDX1, PRDX2, PRDX3, PRDX5, PSMA1, PSMA6, PTGR1, RAB1B, RACK1, SCN2A, SERPINA1, SERPINA3, SERPINB1, SPTBN1, TCP1, TLN1, TPM3, UBA1, UCHL1, UGT1A6, VDAC1, YWHAE

Column: 41467_2024_46974_MOESM5_ESM.xlsx-Table_S2-Unnamed_5
Genes (86): A1BG, A2M, ACTG1, ALDOA, AMBP, ANXA1, ANXA11, ANXA2, ANXA3, ANXA6, APOA1, APOB, APOH, ATP5F1E, AZU1, B2M, BPIFB6, C3, C4B, C9, CA1, CFB, CLU, CNDP2, CP, CTSG, DHRS2, EEF1A2, ENO1, EZR, F2, FASN, FN1, GAPDH, GC, GNS, GPI, H2AC18, H2BC3, H3Y1, H4C1, H6PD, HBB, HP, HPGD, HPX, HRG, HSP90B1, HSPA1A, HSPA5, HSPA8, ITIH1, ITIH2, ITIH4, KNG1, LCN2, LMAN2, LTF, LYZ, MASP2, MPO, MYL9, OLFM4, PDIA5, PFN1, PGK2, PIN4, PKM, PLG, PRDX2, RBP4, S100A9, SCN2A, SERPINA1, SERPINA3, SERPINB1, SERPINC1, SERPINF1, TF, TKT, TTR, TUBA1B, UBC, UMOD, VIM, VTN

Column: 41467_2024_46974_MOESM7_ESM.xlsx-Fig_1h-Unnamed_0; 41467_2024_46974_MOESM7_ESM.xlsx-Extended_Data_Fig_2-Unnamed_0
Genes (13): CALCA, CCL2, CCL5, IL10, IL13, IL17A, IL2, IL3, IL4, IL5, IL6, IL9, TNF
